Paper: PMC9515693
Gene lists read by software from the paper's tables and supplementary files (Rummagene). Names were converted to human gene symbols, whatever the organism studied; row order is not kept.

Column: ijmsv19p1615.nxml--Characteristics
Caption: a dendrogram of the candidate genes by the agglomerative clustering results. Accordingly, BRD2, BRD3, BRD**4**  RNA-seq expression of candidate genes involved in gene cluster 2 (n=177)Low-risk, n = 144GC2 included genesDNMT3ADNMT3BEHMT2EZH2HDAC1HDAC2HDAC3HDAC7KAT2AKDM1AKDM3AKDM4AKDM4BKDM5DMYST1SETD8SETDB1SIRT2SUV39H1SUV39H2SUV420H2TET3
Genes (22): DNMT3A, DNMT3B, EHMT2, EZH2, HDAC1, HDAC2, HDAC3, HDAC7, KAT2A, KAT8, KDM1A, KDM3A, KDM4A, KDM4B, KDM5D, KMT5A, KMT5C, SETDB1, SIRT2, SUV39H1, SUV39H2, TET3
